Source: Rummagene, which extracts columns of genes from supplementary tables. Genes are given as human symbols even where the study used another organism, and not in the table's order.

Genes (34): ACTR8, AP4E1, B4GALNT3, CCAR1, CCDC82, CDH11, CHTF18, CLASRP, COL4A1, COL4A3, COL4A4, CSPP1, DMAC1, DPY19L2, EEF1B2, FUT9, GNB3, GSS, HMGN5, JAKMIP3, LAMP5, MAGI1, MNMIP1, PCNT, PNISR, PNN, PRPF38B, RBM25, RCE1, SPTBN5, SREK1, SRSF11, TTC14, ZC3H4
Column: v319.xml-Table_1-Gene

Paper: PMC10359949
